Source: Rummagene, which extracts columns of genes from supplementary tables. Genes are given as human symbols even where the study used another organism, and not in the table's order.

Genes (5): CD4, CD68, DBH, TH, UCHL1
Column: JOA-236-156.nxml--Primary_antibody
Caption: subsequently heat‐fixed for 2 h on a slide drying table of 60 °C (Medax, **1**)  Primary antibodiesPGP9.5THDBHCD68CD20CD3CD4

Paper: PMC6904595
